Paper: PMC4690017
Source: Rummagene, which extracts columns of genes from supplementary tables. Genes are given as human symbols even where the study used another organism, and not in the table's order.

Column: biology-04-00756.nxml--Receptor
Caption: that have been characterised in humans and the ligands they bind have been summarized (**Table 1**)  Summary of the CXCR, CCR, XCR CXCR and ACKR receptor subfamilies found in humans and the ligands they have been shown to bind. In addition to acting as agonists, some chemokines can function as natural chemokine antagonists of other ligand-receptor pairs. Highlighted in green are those receptors where clear orthologues within teleosts has not yet been determined. Highlighted in red are those that appear to have no orthologue in teleostsCXCR1CXCR2CXCR3CXCR4CXCR5CXCR6CXCR8 (GPR35)CCR1CCR2CCR3CCR4CCR5CCR6CCR7CCR8CCR9CCR10ACKR1 (DARC)ACKR2 (CCBP2)ACKR3 (CXCR7)ACKR4 (CCR11)ACKR5 (CCRL2)ACKR6 (PITPNM3)XCR1CX3CR1
Genes (18): CCR9, CCR3, CCR1, CXCR3, CXCR1, CX3CR1, CXCR4, CCR7, CCR4, CCR2, CCR10, CXCR2, CCR5, XCR1, CXCR6, CCR8, CCR6, CXCR5
